Source: Rummagene, which extracts columns of genes from supplementary tables. Genes are given as human symbols even where the study used another organism, and not in the table's order.

Genes (7): THY1, CD80, ITGB1, PTPRC, KIT, CD14, CD34
Column: cells-14-00830.nxml-Table_1-Unnamed_0

Paper: PMC12155265
